Paper: PMC6118391
Source: Rummagene, which extracts columns of genes from supplementary tables. Genes are given as human symbols even where the study used another organism, and not in the table's order.

Column: pone.0203583.s001.docx-0-Unnamed_0
Caption: **S1 Table**  Summary of inhibitors used in this study and the corresponding cellular transporters upon which they act.(DOCX)  Click here for additional data file
Genes (10): ABCB1, ABCB4, ABCC1, ABCC11, ABCC2, ABCC3, ABCC4, ABCC5, ABCC6, ABCG2
